Source: Rummagene, which extracts columns of genes from supplementary tables. Genes are given as human symbols even where the study used another organism, and not in the table's order.

Genes (1574): A2ML1, AADACL3, AADACL4, AADAT, ABCA12, ABCA4, ABCA8, ABCA9, ABCC12, ABCC9, ABCG8, ABI3BP, ACCSL, ACE2, ACOT12, ACOX2, ACR, ACSBG2, ACSM2A, ACSM4, ACSM5, ACTG2, ACTL8, ACTN2, ACTN3, ADAD2, ADAM11, ADAM12, ADAM32, ADAMTS12, ADAMTS18, ADAMTS20, ADAMTS8, ADAMTS9, ADAMTSL3, ADCY10, ADCY2, ADGB, ADGRD2, ADGRF1, ADGRF3, ADGRF4, ADGRF5, ADGRG2, ADGRG4, ADGRG6, ADGRV1, AFAP1L1, AFP, AGBL1, AGBL4, AGR2, AGXT2, AHRR, AHSG, AIF1, AIF1L, AIPL1, AK7, AK8, AKR1C2, ALB, ALDH1A3, ALDH1L1, ALDH1L2, ALDH3A1, ALDH7A1, ALK, ALLC, ALPG, ALPK3, AMER2, AMHR2, ANGPTL2, ANGPTL7, ANHX, ANK2, ANKFN1, ANKRD18B, ANKRD29, ANKRD34C, ANKRD62, ANO1, ANO2, ANO4, ANTXR1, ANXA1, ANXA13, ANXA9, AOX1, APLN, APOB, APOC3, APOL5, AQP2, AQP4, AQP6, AQP8, ARHGAP28, ARHGAP36, ARHGAP40, ARHGEF16, ARHGEF25, ARID3C, ARL5C, ARMC9, ARNT2, ARR3, ARSF, ARSL, ARTN, ASAP3, ASIC2, ASPDH, ASS1, ATG10, ATP10B, ATP12A, ATP13A5, ATP1A2, ATP1A4, ATP2C2, ATP5MJ, ATP6V0A4, ATP6V1B1, AXDND1, B3GALT5, B3GNT6, B4GALNT2, BARX2, BATF2, BCAS1, BCL2A1, BCL6B, BCO1, BDKRB2, BEST3, BHMT, BMP7, BMPER, BMPR1B, BNC1, BPIFA1, BPIFA2, BPIFA3, BPIFB1, BPIFB3, BPIFB4, BPIFB6, BPIFC, BRDT, BTBD16, BTN1A1, BTNL2, BTNL9, C10orf53, C10orf90, C16orf46, C16orf96, C18orf63, C19orf81, C1QTNF7, C1S, C1orf226, C1orf87, C1orf94, C22orf42, C2CD4A, C2CD4D, C2orf72, C7, C7orf57, C8A, C8B, C8orf34, C9orf152, C9orf43, CA10, CA12, CA5A, CA7, CABP1, CABYR, CACHD1, CACNA1B, CACNA1C, CACNA1S, CACNB2, CADM3, CADPS, CALB2, CALCR, CALHM1, CAMKV, CAP2, CAPN11, CAPN13, CAPN14, CAPN6, CAPN8, CARD16, CASR, CATSPERD, CATSPERE, CATSPERT, CCDC150, CCDC158, CCDC197, CCDC200, CCDC27, CCDC3, CCDC33, CCDC40, CCDC60, CCDC63, CCN4, CCN6, CCNB3, CD163L1, CD1E, CD207, CD276, CD5L, CDC20B, CDC45, CDCA2, CDCP2, CDH13, CDH17, CDH5, CDH6, CDHR2, CDK15, CDKL2, CDNF, CDO1, CDON, CEACAM20, CECR2, CEL, CELA2B, CELA3B, CES3, CES5A, CFAP107, CFAP144, CFAP20DC, CFAP251, CFAP263, CFAP43, CFAP47, CFAP52, CFAP57, CFAP61, CFAP69, CFAP77, CFAP91, CFB, CFI, CFTR, CGNL1, CGREF1, CHDH, CHGA, CHGB, CHIA, CHL1, CHRDL2, CHRNA7, CHRNA9, CHRNB3, CHRNB4, CHST3, CIB2, CIB4, CIDEA, CILP, CIMAP1A, CIMAP1C, CIMAP3, CIROZ, CLC, CLCA1, CLCA2, CLCNKA, CLDN10, CLDN14, CLDN18, CLDN19, CLEC4D, CLIC6, CLMP, CLSTN2, CLUL1, CMPK2, CNBD2, CNDP1, CNGA1, CNGA2, CNGA3, CNKSR3, CNTN2, CNTNAP4, CNTNAP5, COL11A2, COL14A1, COL15A1, COL16A1, COL1A1, COL1A2, COL21A1, COL22A1, COL24A1, COL25A1, COL28A1, COL2A1, COL4A1, COL4A5, COL4A6, COL5A1, COL5A3, COL6A3, COL6A5, COL8A1, COX16, COX7C, CPA4, CPA5, CPA6, CPEB1, CPLX1, CPN1, CPS1, CPT1C, CPXM2, CRB1, CRIPTO, CRNN, CRYBB2, CRYM, CSMD2, CSRNP3, CST9, CSTA, CTCFL, CTNNA3, CTSV, CXCL12, CYP11A1, CYP11B1, CYP11B2, CYP19A1, CYP1A1, CYP26B1, CYP27B1, CYP27C1, CYP2E1, CYP39A1, CYP3A4, CYP46A1, CYP4A11, CYP4A22, CYP4B1, CYP4F11, CYP4F2, CYP4F8, CYP4X1, CYS1, DAB2IP, DAO, DAZL, DCC, DCDC1, DCDC2, DCDC2C, DCLK1, DCLK3, DCST2, DCT, DCX, DDAH1, DDR2, DDX25, DDX4, DENND2B, DEPDC4, DEUP1, DGKB, DHRS2, DIO1, DIPK2B, DLG2, DLGAP2, DLGAP5, DLL4, DLX5, DMBT1, DMC1, DMRT1, DNAH10, DNAH12, DNAH14, DNAH2, DNAH3, DNAH5, DNAH6, DNAH8, DNAH9, DNAI1, DNAI7, DNAJB13, DNAJC22, DNAJC5G, DNASE1L3, DNER, DNMT3B, DOCK1, DQX1, DRC11, DRC11L, DRC3, DRD1, DSC1, DSC3, DSCAML1, DSG2, DSG3, DUSP9, DYNC1I1, DYNLT5, DYTN, DZIP1, E2F7, EBF2, ECM2, ECT2L, EDA2R, EDNRB, EFCAB6, EFCAB8, EFEMP1, EFHB, EFR3B, EGFL6, EGFR, EHF, EIF4E1B, ELMOD1, EMCN, EML1, EMP2, ENAM, ENO4, ENOX1, ENPP1, ENPP6, ENPP7, EPB41L4B, EPCIP, EPHA10, EPHA2, EPHA8, EPHX4, EPSTI1, ERBB3, ERBB4, ERC2, EREG, ERH, ERICH6B, ERRFI1, ESM1, ESRP1, ESRRB, ESYT3, ETNPPL, ETV3L, ETV4, ETV5, EVX1, EXD1, EXOC3L4, EXTL1, EYA2, EYA4, F10, F11, FABP3, FAM124A, FAM135B, FAM149A, FAM163A, FAM186A, FAM186B, FAM221B, FAM78B, FAM9A, FAM9B, FAT2, FBLIM1, FBN1, FBP2, FBXL2, FBXO27, FBXW10, FBXW12, FCAMR, FCGR1A, FCN2, FCRL4, FER1L5, FER1L6, FERMT1, FERMT2, FETUB, FGA, FGD5, FGF1, FGF17, FGF9, FHAD1, FKBP10, FLG2, FLRT2, FNDC8, FOXE1, FOXF1, FOXN4, FRAS1, FREM1, FRG2C, FRMD5, FRMD7, FRMPD1, FRMPD2, FSD2, FST, FSTL4, FXYD3, FZD4, GAB4, GABBR2, GABRA3, GABRB2, GABRB3, GABRE, GABRP, GABRQ, GABRR1, GAL, GALNT15, GALNT16, GALNT8, GALNTL5, GAPDHS, GARIN1B, GARIN4, GARNL3, GAS2L2, GCKR, GCM2, GCNT3, GDA, GDPD2, GDPD4, GGTLC1, GHR, GHRHR, GINS4, GJA5, GJB3, GJB4, GJC1, GJD2, GLDN, GLIS1, GLP2R, GLRA1, GLT8D2, GNG4, GOLGA6A, GOLT1A, GP2, GPC3, GPD1, GPNMB, GPR12, GPR139, GPR151, GPR156, GPR158, GPR161, GPR173, GPR176, GPR179, GPR22, GPR26, GPR50, GPR83, GPRC5A, GPRC5C, GPRIN2, GRAMD2A, GRB7, GREB1, GREB1L, GRHL2, GRHL3, GRIA1, GRID2, GRIK3, GRIN2A, GRM4, GRM5, GRM6, GRM7, GRM8, GSG1L, GUCY2C, GUCY2F, GXYLT2, GYG2, GYS2, H1-7, HABP2, HECTD2, HECW1, HEPHL1, HERC5, HHLA1, HHLA2, HIF3A, HMCN1, HMGA2, HMGB2, HMGCS2, HNF1B, HNF4A, HOGA1, HORMAD2, HOXB9, HOXC6, HOXC9, HPCA, HPDL, HPSE2, HPX, HRC, HRH1, HROB, HSD17B2, HSPA12A, HSPE1, HTR1D, HTR2A, HTR2C, HTR4, HUNK, HYDIN, IFI44, IFI44L, IFI6, IFIT1, IFIT3, IFITM3, IGDCC3, IGF1, IGF2BP1, IGFBP5, IGFN1, IGLL1, IGSF1, IGSF21, IL13, IL17D, IL17RD, IL17RE, IL22RA1, IL23R, IL36R, ILDR1, ILDR2, INA, INHA, INHBA, INMT, INSRR, INSYN2A, IQCH, IQGAP3, IRAK1BP1, ISG15, ISX, ITGA11, ITGA8, ITGA9, ITIH3, ITIH5, ITIH6, ITPRID1, IYD, IZUMO1, JCAD, JPH4, KASH5, KBTBD12, KCNB1, KCNG4, KCNH5, KCNJ6, KCNJ9, KCNK1, KCNK10, KCNK16, KCNK17, KCNK2, KCNK3, KCNS2, KCNU1, KCTD19, KDR, KIAA1210, KIAA1217, KIAA1549, KIAA1549L, KIAA1755, KIF17, KIF18B, KIF4A, KIF6, KIR2DL4, KIRREL1, KLB, KLF17, KLHL10, KLHL13, KLHL31, KLHL38, KLK10, KLK2, KLK6, KNCN, KNG1, KPNA7, KRABD1, KRT12, KRT13, KRT14, KRT15, KRT16, KRT20, KRT24, KRT25, KRT27, KRT28, KRT3, KRT31, KRT33A, KRT33B, KRT34, KRT36, KRT37, KRT38, KRT4, KRT40, KRT5, KRT6A, KRT6B, KRT6C, KRT7, KRT74, KRT76, KRT78, KRT81, KRT82, KRT84, KRTAP5-9, KSR2, LACTBL1, LAD1, LAMA3, LAMA4, LAMB4, LAMC2, LAMC3, LAMP3, LBP, LCTL, LDB2, LGI2, LGI3, LGR5, LHCGR, LHFPL6, LHX6, LHX9, LIFR, LIMCH1, LIN28B, LINGO1, LINGO2, LINGO4, LIPG, LMO1, LNP1, LONRF2, LPIN3, LRGUK, LRIG3, LRIT1, LRP2, LRP4, LRRC15, LRRC2, LRRC36, LRRC49, LRRC55, LRRC74A, LRRN3, LRRTM2, LRTM2, LSM3, LTK, LURAP1, LVRN, LY6E, LY6K, LYPD6B, MAB21L4, MAGEA11, MAGEC1, MAOB, MAP1B, MAP3K19, MAP6, MAPK12, MAPT, MARVELD3, MASP1, MASP2, MAT1A, MATCAP2, MATN2, MATN3, MATN4, MB, MC2R, MCM10, MDGA2, MECOM, MEGF10, MEGF11, MEIS2, MEP1A, MET, MFAP2, MICU3, MID1, MINDY4, MIP, MIPOL1, MLIP, MLPH, MLXIPL, MMD2, MMP13, MMP2, MMP20, MMP28, MOBP, MOCOS, MOG, MOGAT2, MPP2, MPP3, MPP4, MPPED1, MPPED2, MRAP, MRO, MROH2B, MROH8, MROH9, MS4A10, MS4A15, MS4A4A, MS4A8, MSI1, MST1R, MTUS2, MUC13, MUC16, MUC17, MUC19, MUC22, MUC3A, MUCL3, MX1, MYBPC1, MYCBPAP, MYH1, MYH13, MYH15, MYH2, MYH4, MYH6, MYH7, MYH8, MYL3, MYL6, MYLK2, MYLK4, MYMK, MYO18B, MYO1A, MYO1H, MYO3A, MYO5C, MYPN, MYRFL, MYRIP, MYT1, MYT1L, NALCN, NAV2, NCKAP5, NCS1, NDST3, NDUFA1, NDUFB3, NDUFS4, NDUFS5, NECTIN4, NEFM, NEK10, NEK2, NEK5, NES, NEURL1B, NEUROD2, NFASC, NID2, NKAIN1, NKAIN2, NKAIN4, NLRP11, NLRP13, NLRP14, NLRP4, NLRP5, NLRP7, NLRP8, NLRP9, NMUR2, NOS1, NOS1AP, NOS2, NOSTRIN, NOVA1, NOVA2, NOX5, NPAS2, NPHP1, NPHS1, NPNT, NPPA, NPR1, NPR3, NPTX1, NPY1R, NR1I2, NR2E3, NR5A1, NR5A2, NRAP, NRCAM, NRG3, NRG4, NRK, NRSN1, NSG2, NTF3, NTM, NTRK2, NTRK3, NTSR2, NUF2, NUP210L, NUP62CL, NUTM1, NWD1, NXN, OAS1, OAS2, OAS3, OCLN, ODAD2, OGN, OIT3, OLFML2A, OLFML3, ONECUT2, OPALIN, OPCML, OPHN1, OPN5, OTOA, OTOP1, OTOP2, OTUB2, OTUD7A, OVOL2, P3H2, P4HA3, PADI1, PADI3, PADI6, PAEP, PAK5, PALD1, PALM2AKAP2, PAPOLB, PAQR5, PARD6G, PARVA, PASD1, PAX4, PAX7, PCDH19, PCDHA2, PCDHB16, PCDHB4, PCDHGA8, PCK1, PCOLCE2, PCSK1, PDE10A, PDE11A, PDE1C, PDE6A, PDE6C, PDE8B, PDGFRA, PDILT, PDLIM3, PDPN, PDYN, PDZRN4, PEBP4, PEG3, PEX5L, PFKFB1, PGC, PGCKA1, PGLYRP4, PHEX, PHF21B, PHGDH, PHKA1, PHLDB1, PHOX2B, PHYHIP, PIEZO2, PIMREG, PIR, PIRT, PITPNM3, PIWIL1, PIWIL2, PIWIL3, PKD1L2, PKDREJ, PKHD1, PKNOX2, PLA1A, PLA2G2A, PLA2G2C, PLA2G2D, PLA2G2F, PLA2G3, PLA2G4D, PLA2G4E, PLA2G5, PLA2R1, PLCB4, PLCE1, PLD5, PLEKHA4, PLEKHA6, PLEKHG4B, PLEKHH2, PLEKHS1, PLG, PLIN1, PLP1, PLPP2, PLPP4, PLS3, PNLDC1, PNMA5, PNMA8A, PNPLA3, POPDC1, POU2AF2, POU2F3, POU3F1, POU3F2, POU6F2, PPBP, PPEF1, PPEF2, PPIL6, PPP1R1A, PPP4R4, PRAC2, PRAME, PRAMEF1, PRAMEF12, PRB2, PRDM12, PRDM16, PRDM7, PRELP, PREX2, PRKAA2, PRKAG3, PRMT8, PRND, PRODH2, PROM1, PROZ, PRR18, PRRG3, PRSS3, PRSS54, PRSS55, PRTG, PSG5, PSG8, PSMA4, PSORS1C1, PTCHD1, PTGR1, PTPN21, PTPN3, PTPRB, PTPRD, PTPRT, PTPRU, PYGO1, R3HDML, RAB3B, RAD21L1, RAI14, RANBP17, RAPGEF4, RASD2, RASL10B, RASL12, RASSF8, RBBP8NL, RBFOX2, RBFOX3, RBP4, RD3, REEP1, RELN, REM1, REN, RERG, RFLNA, RFPL3, RFX4, RFX8, RGPD3, RGR, RGS11, RGS22, RGSL1, RHAG, RHBDF1, RHBDL2, RHBDL3, RHBG, RHO, RHPN2, RIMKLA, RIMS1, RLBP1, RNASE2, RNASE3, RNF128, RNF150, RNF17, RNF212, RNF212B, ROPN1, ROPN1B, RORB, ROS1, RPL23, RPL26, RPL34, RPTN, RSAD2, RSPO1, RTBDN, RTL1, RTL9, RUMY1, RXFP1, RXFP2, RXRG, RYR3, S100A12, S100A2, S100A7A, S100A8, SAG, SAGE1, SALL4, SAXO2, SCAND3, SCEL, SCG5, SCN10A, SCN11A, SCN2A, SCN3B, SCNN1G, SCTR, SCUBE1, SEC14L6, SEC16B, SEL1L2, SEMA4G, SEMA6D, SERPINA10, SERPINA11, SERPINA12, SERPINA3, SERPINA4, SERPINA5, SERPINB13, SERPING1, SERTAD4, SFTPA2, SGCA, SGCG, SGK2, SH2D4A, SH2D5, SH3D19, SH3GL2, SH3TC2, SHANK2, SHC4, SHCBP1L, SHISA6, SHISA9, SHROOM2, SIM2, SLC10A1, SLC12A3, SLC12A5, SLC12A8, SLC13A2, SLC13A3, SLC13A5, SLC14A2, SLC15A1, SLC16A2, SLC17A3, SLC17A4, SLC19A3, SLC1A1, SLC22A10, SLC22A2, SLC22A3, SLC22A7, SLC22A8, SLC24A2, SLC24A5, SLC25A41, SLC26A3, SLC26A4, SLC26A5, SLC26A9, SLC28A2, SLC28A3, SLC2A2, SLC2A7, SLC30A10, SLC30A8, SLC35F1, SLC35F4, SLC36A3, SLC38A8, SLC39A12, SLC44A3, SLC45A2, SLC47A1, SLC47A2, SLC4A10, SLC4A9, SLC5A1, SLC5A11, SLC5A12, SLC5A4, SLC5A9, SLC6A1, SLC6A13, SLC6A17, SLC6A2, SLC6A20, SLC6A5, SLC7A14, SLC7A2, SLC7A3, SLC9A2, SLC9A4, SLC9C1, SLC9C2, SLCO1A2, SLFNL1, SLITRK2, SMAD6, SMC1B, SMOC1, SMOC2, SMYD1, SNAP25, SNCB, SNRPD1, SNTG2, SNX31, SOHLH1, SORBS2, SORCS1, SOX1, SOX9, SPAG17, SPARCL1, SPATA3, SPATA31E1, SPATA31G1, SPDEF, SPHKAP, SPINK5, SPIRE2, SPMAP2, SPO11, SPPL2C, SRL, SRP14, SRPX, SRPX2, SSC4D, ST18, ST6GALNAC5, ST8SIA2, ST8SIA5, STAB2, STAR, STARD13, STEAP2, STK31, STK32A, STMN4, STOX2, STRA6, STUM, STYK1, SULT1C2, SULT4A1, SUN3, SUN5, SV2B, SVEP1, SVOP, SVOPL, SYCE1, SYN3, SYNDIG1, SYNDIG1L, SYNPO2L, SYT13, SYT14, SYT6, SYT9, SYTL5, TACR1, TAF7L, TANC1, TAT, TBC1D21, TBC1D26, TBX1, TBX20, TBX4, TBX5, TCF23, TCHH, TCHHL1, TCP11, TDRD1, TDRD12, TEAD1, TEAD4, TECTB, TEKT1, TEKT3, TEKT5, TERB1, TEX11, TEX14, TEX15, TEX35, TF, TFAP2A, TFAP2C, TGM4, TGM5, TGM6, TGM7, THAP10, THSD4, THSD7A, THSD7B, THY1, TIE1, TIMP3, TINAGL1, TINCR, TJP1, TLCD4, TLL2, TLN2, TM4SF1, TMA7, TMC1, TMC2, TMC3, TMC7, TMEM100, TMEM125, TMEM130, TMEM132B, TMEM151B, TMEM171, TMEM213, TMEM247, TMEM266, TMEM98, TMPRSS11A, TMPRSS2, TMPRSS4, TNC, TNFRSF11A, TNN, TNNI1, TNR, TOM1L1, TOMM7, TOPAZ1, TOX3, TPD52L1, TPH1, TPH2, TRIM15, TRIM29, TRIM31, TRIM42, TRIM63, TRIM67, TRIML1, TRIP13, TRMT9B, TRO, TRPA1, TRPC5, TRPC7, TRPM1, TRPM8, TRPV3, TRPV5, TRPV6, TSBP1, TSHR, TSKU, TSLP, TSPAN1, TSPAN11, TSPAN12, TTC23, TTLL6, TTLL7, TTLL9, TUBA3E, TUBA4B, TULP1, TULP2, TXN, TXNRD3, TYRO3, UCHL1, UGT3A1, UGT3A2, UMOD, UNC13C, UNC45B, UNC79, UNC80, UNC93A, UPK1B, UQCRB, USP43, USP51, VASH2, VAT1L, VIPR2, VN1R1, VSIG10L, VSTM2A, VSTM4, VTCN1, VWA3A, VWA5B1, WDR31, WDR64, WDR72, WDR87, WDR88, WDR93, WEE2, WFDC3, WFDC5, WIF1, WIPF3, WNK3, WNK4, WNT8B, WSCD1, WSCD2, WT1, WWC1, XAF1, XDH, XG, XIRP1, XKR5, YBX2, YOD1, ZAN, ZBBX, ZBTB7C, ZDHHC15, ZMAT4, ZNF233, ZNF334, ZNF454, ZNF488, ZNF492, ZNF534, ZNF560, ZNF667, ZNF677, ZNF704, ZNF705G, ZP2, ZPLD1, ZSCAN31, ZSCAN5C, ZYG11A
Column: 1471-2105-16-S13-S10-S5.xlsx-Gene_trim_no_remDup_0-SEMA3F

Genes (1602): A2ML1, AADACL3, AADAT, ABCA12, ABCA4, ABCA8, ABCA9, ABCC11, ABCC12, ABCC9, ABCG8, ABI3BP, ACADL, ACAN, ACCSL, ACE2, ACMSD, ACOT12, ACOX2, ACR, ACSBG2, ACSM2A, ACSM2B, ACSM4, ACSM5, ACSM6, ACTC1, ACTL8, ACTN2, ADAD1, ADAD2, ADAM11, ADAM12, ADAM2, ADAM32, ADAM7, ADAMTS14, ADAMTS18, ADAMTS20, ADAMTS8, ADAMTS9, ADAMTSL3, ADCY10, ADCY2, ADGB, ADGRF1, ADGRF5, ADGRG4, ADGRL2, ADGRV1, ADIG, ADIPOQ, AFAP1L1, AFP, AGBL1, AGBL4, AGXT2, AHRR, AHSG, AIF1L, AIPL1, AK7, AK8, AKR1B10, AKR1C2, AKR1D1, AKR7L, ALB, ALDH1A3, ALDH1L1, ALDH1L2, ALDH3A1, ALDH7A1, ALK, ALLC, ALPG, AMBP, AMHR2, ANGPTL2, ANGPTL7, ANHX, ANK2, ANKFN1, ANKRD18B, ANKRD29, ANKRD33, ANKRD34C, ANKRD40CL, ANKRD62, ANKS4B, ANO1, ANO2, ANO4, ANTXR1, ANXA13, AOX1, APLN, APOB, APOH, AQP2, AQP4, AQP8, AR, ARHGAP28, ARHGAP36, ARHGAP40, ARHGEF15, ARHGEF16, ARHGEF25, ARHGEF38, ARID3C, ARL5C, ARMC3, ARMC9, ARMH4, ARNT2, ARR3, ARSF, ARSH, ARSL, ASAP3, ASB11, ASIC2, ASPA, ASS1, ATP10B, ATP13A5, ATP1A2, ATP1B4, ATP6V0A4, ATP6V1B1, ATP8A2, AXDND1, B3GALT5, B4GALNT1, B4GALNT2, BAALC, BARHL1, BARX2, BATF2, BCAS1, BCL2A1, BCL6B, BCO1, BDKRB1, BDKRB2, BEND6, BEST3, BHMT, BHMT2, BMP7, BMPER, BMPR1B, BNC1, BPIFA1, BPIFA3, BPIFB1, BPIFB3, BPIFB4, BPIFB6, BPIFC, BRDT, BTBD16, BTN1A1, BTNL2, C10orf53, C10orf67, C10orf90, C12orf56, C13orf42, C18orf63, C19orf81, C1QTNF7, C1orf141, C1orf210, C1orf226, C1orf87, C1orf94, C22orf23, C22orf42, C2CD4D, C2orf72, C7, C7orf57, C8A, C8B, C9orf152, C9orf43, CA10, CA12, CA5A, CA7, CABP1, CABP2, CACHD1, CACNA1B, CACNA1C, CACNA1S, CACNA2D1, CACNG2, CADM3, CADPS, CAGE1, CALB2, CALCA, CALCR, CAMKV, CAP2, CAPN11, CAPN13, CAPN14, CAPN6, CAPN8, CARD16, CASQ2, CASR, CATSPERD, CATSPERT, CCDC158, CCDC169, CCDC190, CCDC197, CCDC27, CCDC33, CCDC38, CCDC40, CCDC60, CCDC63, CCDC68, CCDC83, CCL14, CCN4, CCNB3, CD163L1, CD207, CD276, CD5L, CDC20B, CDC45, CDCA2, CDCP2, CDH11, CDH13, CDH16, CDH17, CDH3, CDH5, CDH6, CDO1, CDX1, CEACAM20, CECR2, CELA2B, CELA3B, CES5A, CFAP107, CFAP144, CFAP206, CFAP20DC, CFAP263, CFAP43, CFAP46, CFAP52, CFAP57, CFAP61, CFAP65, CFAP69, CFAP77, CFAP91, CFB, CFI, CGNL1, CHGA, CHGB, CHIA, CHL1, CHRDL2, CHRM4, CHRNB3, CHRNB4, CHST3, CIB4, CIBAR2, CIDEA, CIDEC, CIMAP1A, CIMAP1C, CIMAP3, CLCA2, CLCNKA, CLDN10, CLDN11, CLDN12, CLDN14, CLDN18, CLDN19, CLDN4, CLEC3A, CLEC4M, CLIC6, CLMP, CLRN1, CLSTN2, CLUL1, CMPK2, CNBD2, CNDP1, CNGA2, CNGA3, CNGB3, CNKSR3, CNTN2, CNTN3, CNTN4, CNTNAP4, CNTNAP5, COL11A2, COL12A1, COL13A1, COL14A1, COL15A1, COL16A1, COL1A1, COL1A2, COL21A1, COL22A1, COL24A1, COL25A1, COL28A1, COL2A1, COL4A1, COL4A5, COL4A6, COL5A1, COL6A3, COL6A5, COL6A6, COL9A1, COX16, CPA1, CPA2, CPA4, CPA5, CPA6, CPN1, CPN2, CPS1, CPXM2, CPZ, CRB1, CRIPTO, CRNN, CRYAA, CRYBB2, CRYM, CSF3, CSMD2, CSRNP3, CSRP2, CST9, CSTA, CTCFL, CTNNA3, CTSV, CTTNBP2, CXCL12, CYP11A1, CYP11B2, CYP19A1, CYP1A1, CYP1A2, CYP26B1, CYP27B1, CYP27C1, CYP2E1, CYP2F1, CYP39A1, CYP3A4, CYP3A43, CYP4A11, CYP4A22, CYP4B1, CYP4F11, CYP4F8, CYP4X1, CYP8B1, CYS1, DAB2IP, DACT3, DAO, DAW1, DAZL, DCC, DCDC2, DCLK1, DCLK3, DCT, DCX, DDAH1, DDC, DDR2, DDX25, DDX4, DENND2B, DEPDC4, DEUP1, DGKI, DHRS2, DIO1, DIO2, DIPK2B, DLGAP2, DLL4, DMBT1, DMC1, DMRT1, DMRTB1, DNAH10, DNAH12, DNAH14, DNAH2, DNAH3, DNAH5, DNAH6, DNAH8, DNAH9, DNAI1, DNAI7, DNAJB13, DNAJB8, DNAJC5G, DNASE1L3, DNER, DNMT3B, DOC2B, DOCK1, DQX1, DRC11, DRC11L, DRC3, DRC5, DRD1, DRP2, DSCAML1, DSG1, DSG2, DSG3, DSG4, DUOX2, DYDC2, DYNC1I1, DYTN, E2F7, EBF2, ECM2, ECRG4, ECT2L, EDA2R, EDNRB, EFCAB6, EFCAB8, EFR3B, EGFL6, EGFR, EHF, EIF4E1B, ELMOD1, ELOVL2, EML1, EMP2, ENO4, ENPEP, ENPP6, ENPP7, ENTHD1, ENTREP1, EPB41L4B, EPCIP, EPHA10, EPHA2, EPN3, EPPIN, EPSTI1, ERBB4, ERC2, ERICH6B, ERN2, ERVMER34-1, ESM1, ESRP1, ESRRB, ETNPPL, ETV3L, ETV4, ETV5, EVX1, EXD1, EXOC3L4, EYA2, EYA4, F10, F11, F3, FABP1, FABP6, FAIM2, FAM107A, FAM124A, FAM135B, FAM149A, FAM163A, FAM186A, FAM186B, FAM221B, FAM47E, FAM78B, FAM9A, FAM9B, FANCD2OS, FAT2, FAT3, FAXC, FBLIM1, FBLN1, FBN1, FBP2, FBXL2, FBXO15, FBXO16, FBXO27, FBXO47, FBXW10, FBXW10B, FBXW12, FCAMR, FCN2, FCRL4, FER1L5, FER1L6, FERMT1, FERMT2, FGD5, FGF1, FGF6, FGF9, FGL1, FHAD1, FILIP1, FKBP10, FLG2, FLRT2, FMO3, FNDC8, FOLR1, FOXF1, FOXI1, FOXN4, FOXP2, FRAS1, FREM1, FRG2C, FRMD5, FRMD6, FRMPD1, FRMPD2, FRMPD4, FSD2, FST, FSTL4, FUT3, FXYD3, FYB2, GABBR2, GABRA3, GABRB3, GABRE, GABRP, GABRQ, GABRR1, GADL1, GAL, GALNT15, GALNT16, GALNT8, GALNTL5, GALP, GARIN1B, GARIN2, GARIN4, GAS2L2, GBX2, GCKR, GCM2, GCNT3, GDA, GDPD2, GDPD4, GHRHR, GJA5, GJB3, GJB4, GJB5, GJC1, GLDN, GLIS1, GLP2R, GLRA1, GLRA2, GLRA3, GLT8D2, GLYATL1, GNG4, GOLT1A, GP2, GPC3, GPNMB, GPR137C, GPR151, GPR156, GPR158, GPR173, GPR179, GPR26, GPR45, GPR50, GPR83, GPRC5A, GPRIN2, GRAMD2A, GRB7, GREB1L, GRHL2, GRHL3, GRIA1, GRID2, GRIK3, GRIN2A, GRIN2B, GRM4, GRM5, GRM6, GRM7, GRM8, GSDMC, GSG1, GSG1L, GUCA1A, GUCY2C, GUCY2F, GXYLT2, GYG2, GYS2, HABP2, HAP1, HECW1, HEPHL1, HERC5, HFM1, HHIPL2, HHLA1, HIF3A, HMCN1, HMGB2, HMGCS2, HNF1B, HNF4A, HOATZ, HORMAD2, HOXB6, HOXB9, HOXC6, HPCA, HPDL, HPSE2, HPX, HRC, HRG, HRH1, HROB, HS6ST2, HSD17B2, HSPA12A, HSPB7, HSPB8, HTR1D, HTR2A, HTR2C, HTR4, HTR5A, HUNK, HYDIN, IFI44, IFI44L, IFIT1, IFIT3, IFITM3, IGDCC3, IGF1, IGF2BP1, IGFN1, IGLON5, IGSF1, IGSF21, IGSF5, IL12B, IL13, IL17D, IL17RD, IL17RE, IL22RA1, IL23R, IL36R, ILDR2, INA, INHA, INHBA, INMT, INSRR, IP6K3, IQCH, IQGAP3, IQUB, ISG15, ISX, ITGA11, ITGA8, ITIH2, ITIH3, ITIH5, ITIH6, ITPRID1, IVL, IZUMO1, JCAD, KASH5, KBTBD12, KCNB1, KCNE4, KCNG4, KCNH1, KCNH5, KCNJ6, KCNJ9, KCNK1, KCNK16, KCNK3, KCNS2, KCNS3, KCNU1, KCTD19, KDR, KIAA1210, KIAA1217, KIAA1549L, KIAA1755, KIF12, KIF17, KIF18B, KIF6, KIRREL1, KLB, KLF17, KLHL10, KLHL31, KLHL38, KLK10, KLK13, KLK2, KLK3, KLK4, KLK7, KNCN, KNG1, KPNA7, KRABD1, KRT12, KRT13, KRT14, KRT15, KRT16, KRT24, KRT25, KRT27, KRT28, KRT3, KRT31, KRT33A, KRT33B, KRT34, KRT36, KRT37, KRT38, KRT4, KRT40, KRT6A, KRT6B, KRT6C, KRT71, KRT74, KRT75, KRT76, KRT81, KRT82, KRT84, KRT85, KRT9, KSR2, LACTBL1, LAMA1, LAMA3, LAMA4, LAMB4, LAMC2, LAMC3, LAMP3, LARP6, LBP, LCTL, LDB2, LDHC, LGI2, LGI3, LGR5, LHCGR, LHFPL1, LHX9, LIFR, LIMCH1, LIN28B, LINGO1, LINGO4, LIPG, LIPJ, LMX1B, LNP1, LONRF2, LPO, LRCH2, LRGUK, LRIG3, LRIT1, LRP2, LRP4, LRP5, LRRC15, LRRC19, LRRC2, LRRC36, LRRC49, LRRC55, LRRC74A, LRRC9, LRRN3, LRTM2, LSM3, LTK, LURAP1, LVRN, LY6E, LY6K, LYPD6, LYPD6B, MAGEA11, MAGEC1, MAJIN, MALRD1, MAOB, MAP1B, MAP3K19, MAP6, MAPT, MASP1, MASP2, MAT1A, MATCAP2, MATN2, MATN3, MATN4, MB, MC2R, MC3R, MCHR1, MEGF10, MEGF11, MEP1A, MEP1B, MET, MFAP2, MFAP5, MID1, MINDY4, MIP, MKRN2OS, MLIP, MLPH, MMD2, MMP13, MMP2, MMP20, MOBP, MOCOS, MOG, MOGAT2, MORN5, MPP2, MPP3, MPP4, MPPED1, MPPED2, MRGPRX1, MRO, MROH2B, MROH9, MS4A10, MS4A15, MS4A4A, MS4A8, MTUS2, MUC13, MUC16, MUC17, MUC19, MUC22, MUC3A, MUCL3, MX1, MYBPC1, MYCBPAP, MYH1, MYH13, MYH15, MYH2, MYH4, MYH6, MYH7, MYH8, MYLK2, MYLK4, MYMK, MYO18B, MYO1A, MYO1H, MYO3A, MYOC, MYOCD, MYOM3, MYOT, MYOZ3, MYPN, MYRFL, MYRIP, MYT1, MYT1L, NAV2, NCKAP5, NCMAP, NCS1, NDST3, NDUFA1, NDUFB3, NDUFS5, NEK2, NEK5, NEUROD2, NFASC, NKAIN1, NKAIN2, NKAIN4, NLRP10, NLRP11, NLRP13, NLRP14, NLRP4, NLRP5, NLRP7, NLRP8, NLRP9, NMUR2, NNMT, NOS1, NOS2, NOSTRIN, NOVA1, NOVA2, NOX1, NOX5, NPAS2, NPAS4, NPHP1, NPHS1, NPNT, NPPA, NPY1R, NR1H4, NR1I2, NR2E3, NR5A1, NR5A2, NRAP, NRCAM, NRK, NRSN1, NSG2, NT5C1A, NTF3, NTM, NTRK2, NTRK3, NTSR2, NUTM1, NWD1, OAS1, OAS2, OAS3, OBP2B, OCLN, OCSTAMP, ODAD2, OGN, OIT3, OLFML3, ONECUT2, OPALIN, OPCML, OR7D2, OTOA, OTOGL, OTOP1, OTUD7A, OVCH2, OVOL2, P4HA3, PADI1, PADI3, PAEP, PAK5, PALM2AKAP2, PAMR1, PAPOLB, PAPPA, PAQR5, PARD6G, PARVA, PASD1, PAX7, PBK, PCARE, PCDH19, PCDHA2, PCDHB5, PCK1, PCOLCE2, PCSK1, PDE10A, PDE11A, PDE1C, PDE6A, PDGFRA, PDILT, PDLIM3, PDPN, PDZRN4, PEBP4, PEG3, PEX5L, PFKFB1, PGC, PGLYRP3, PGLYRP4, PGPEP1L, PHF21B, PHKA1, PHLDB1, PIEZO2, PIMREG, PIR, PIRT, PITPNM3, PIWIL1, PIWIL2, PIWIL3, PKD1L2, PKDREJ, PKHD1, PKNOX2, PLA1A, PLA2G2A, PLA2G2C, PLA2G2D, PLA2G2F, PLA2G3, PLA2G4D, PLA2G4E, PLA2G4F, PLA2G5, PLA2R1, PLCB4, PLD5, PLEKHA4, PLEKHA6, PLEKHD1, PLEKHG4B, PLEKHH2, PLEKHS1, PLG, PLIN1, PLP1, PLPP2, PLPP4, PLS3, PM20D1, PNLDC1, PNLIPRP1, PNMA2, PNMA5, PNMA8A, PNPLA3, POPDC1, POU2F3, POU3F2, POU6F2, PPEF1, PPEF2, PPM1E, PPP1R36, PPP1R42, PPP2R2C, PRAC2, PRAME, PRAMEF1, PRAMEF12, PRB3, PRDM12, PRDM16, PRDM7, PRELP, PRKAA2, PRKAG3, PRMT8, PRND, PRODH, PRODH2, PROM1, PROZ, PRR23E, PRRG3, PRRX1, PRSS54, PRSS55, PRTG, PSG2, PSG3, PSG5, PSG7, PSG8, PSG9, PSORS1C1, PTCHD1, PTGIS, PTPN21, PTPN3, PTPRB, PTPRD, PTPRQ, PTPRR, PTPRT, PYGO1, R3HDML, RAB3B, RAD21L1, RAET1E, RAI14, RALYL, RANBP17, RANBP3L, RAPGEF4, RASD2, RASL10B, RASL12, RASSF8, RBBP8NL, RBFOX2, RBFOX3, RBMXL2, RDH12, REEP1, RELN, REM1, REN, RERG, RFLNA, RFX4, RFX6, RFX8, RGR, RGS22, RGSL1, RHBDL2, RHBDL3, RHBG, RHOJ, RHPN2, RIMKLA, RIMS4, RIPK4, RLBP1, RNASE2, RNASE3, RNF128, RNF150, RNF17, RNF212B, ROBO4, ROPN1, ROPN1B, ROS1, RPL23, RPL26, RPL34, RPTN, RSAD2, RSPO1, RTBDN, RTL1, RTL9, RXFP1, RXFP2, RXRG, RYR3, S100A2, S100A7A, S100A8, SAG, SAGE1, SALL4, SAXO2, SCAND3, SCARA5, SCEL, SCG3, SCG5, SCN10A, SCN11A, SCN2A, SCN8A, SCNN1B, SCNN1G, SCUBE1, SDK1, SEC14L6, SEC16B, SEL1L2, SEMA6D, SERPINA10, SERPINA11, SERPINA12, SERPINA3, SERPINA5, SERPINB13, SERPINB5, SERPINB7, SERPINE3, SERPING1, SERTAD4, SFTPA1, SFTPA2, SGCG, SGK2, SH2D4A, SH2D5, SH3D19, SH3GL2, SHANK2, SHC4, SHCBP1L, SHISAL1, SIM2, SIX4, SLC12A3, SLC12A5, SLC13A2, SLC13A3, SLC13A5, SLC14A2, SLC15A1, SLC16A12, SLC17A4, SLC17A8, SLC19A3, SLC1A6, SLC22A10, SLC22A2, SLC22A24, SLC22A25, SLC22A7, SLC22A8, SLC22A9, SLC24A5, SLC25A18, SLC25A27, SLC25A41, SLC26A3, SLC26A4, SLC26A5, SLC26A9, SLC28A2, SLC2A2, SLC2A7, SLC30A10, SLC30A4-AS1, SLC30A8, SLC35F1, SLC35F4, SLC36A2, SLC36A3, SLC38A8, SLC39A12, SLC44A3, SLC45A2, SLC47A2, SLC4A10, SLC4A11, SLC4A9, SLC5A1, SLC5A11, SLC5A12, SLC5A4, SLC6A1, SLC6A11, SLC6A13, SLC6A14, SLC6A20, SLC6A5, SLC7A14, SLC7A2, SLC7A3, SLC7A4, SLC7A9, SLC9A2, SLC9A4, SLC9C2, SMAD6, SMC1B, SMIM21, SMOC2, SMYD1, SNAP25, SNTG2, SNX31, SOHLH1, SORBS2, SORCS1, SORCS2, SOST, SOX1, SP6, SPACA1, SPACA3, SPACA7, SPAG17, SPARCL1, SPATA3, SPATA31E1, SPATA31F1, SPATA31G1, SPDEF, SPHKAP, SPINK5, SPMAP2, SPMIP5, SPMIP6, SPO11, SPPL2C, SRARP, SRD5A2, SRL, SRPX, SRPX2, SRRM4, SSC4D, SSUH2, ST18, ST6GALNAC5, ST8SIA2, ST8SIA3, ST8SIA5, STAB2, STARD13, STC2, STEAP2, STK31, STK32A, STMN4, STOX2, STRA6, STRA8, STRC, SULT1C2, SULT2A1, SULT4A1, SULT6B1, SUN3, SUN5, SV2B, SV2C, SVEP1, SVOP, SVOPL, SYCE1, SYCP1, SYN3, SYNDIG1, SYNDIG1L, SYPL2, SYT12, SYT13, SYT14, SYT6, SYT9, SYTL5, TACR1, TAF7L, TANC1, TAT, TBATA, TBC1D21, TBC1D26, TBR1, TBX15, TBX20, TBX4, TBX5, TCP11, TDRD1, TDRD12, TEAD1, TEAD4, TECTB, TEKT1, TEKT3, TEKT5, TEKTL1, TENM2, TERB1, TEX11, TEX14, TEX15, TEX35, TF, TGM4, TGM5, TGM6, TGM7, THAP10, THPO, THSD4, THSD7B, THY1, TICRR, TIE1, TIMP3, TIMP4, TINAGL1, TINCR, TJP1, TLCD5, TLE6, TLN2, TMC1, TMC2, TMC3, TMC7, TMCO5A, TMEM100, TMEM130, TMEM132B, TMEM150C, TMEM163, TMEM171, TMEM178A, TMEM213, TMEM233, TMEM247, TMEM266, TMEM270, TMEM52B, TMEM82, TMEM98, TMPRSS11D, TMPRSS12, TMPRSS2, TMPRSS4, TNC, TNFAIP6, TNN, TNNI1, TOMM7, TOPAZ1, TOX3, TPH1, TPH2, TPTE2, TRIM15, TRIM29, TRIM31, TRIM42, TRIM55, TRIM63, TRIML2, TRMT9B, TRPA1, TRPC5, TRPM1, TRPM8, TRPV3, TRPV6, TSBP1, TSKU, TSPAN1, TTC23, TTLL2, TTLL6, TUBA3E, TULP1, TULP2, TXN, TXNRD3, UBE2QL1, UGT3A1, UGT3A2, UMOD, UNC13A, UNC13C, UNC45B, UNC5D, UNC79, UNC80, UNC93A, UPK1B, UQCRB, USP26, USP29, USP43, VASH2, VAT1L, VIPR2, VN1R1, VSTM2A, VSTM4, VSX2, VTCN1, VWA3A, VWA5B1, WDR31, WDR64, WDR72, WDR87, WDR88, WDR93, WEE2, WFDC1, WFDC3, WFDC5, WIPF3, WNK3, WNK4, WNT4, WNT8A, WNT8B, WNT9B, WSCD1, WSCD2, XDH, XIRP1, XIRP2, XKR5, YBX2, YOD1, ZBBX, ZDHHC15, ZDHHC22, ZMAT4, ZNF311, ZNF334, ZNF423, ZNF454, ZNF488, ZNF492, ZNF534, ZNF560, ZNF610, ZNF667, ZNF704, ZNF705G, ZNF750, ZNRF4, ZP1, ZP2, ZPLD1, ZSCAN31, ZSCAN5C, ZYG11A
Column: 1471-2105-16-S13-S10-S5.xlsx-Gene_trim_remDup_all-CFTR

Paper: PMC4597324 (part 3 of 10)
